Source: Rummagene, which extracts columns of genes from supplementary tables. Genes are given as human symbols even where the study used another organism, and not in the table's order.

Genes (71): AIMP1, ATF2, ATF3, ATF4, ATF6, BMAL1, CASZ1, CEBPZ, CREB1, DACH2, DDIT3, DUX4, E2F1, E2F4, EGR1, ESRRA, EYA2, FOXO1, FOXO4, GATA2, GATA4, HES6, HEYL, HOXA9, HSF1, IL6, IRF4, KLF10, KLF2, KLF4, KLF5, MEF2A, MEF2C, MYF6, MYOD1, NACA, NFAT5, NFATC2, NFKB1, NFYC, NR4A1, NRF1, PITX1, PITX2, PML, POU6F1, PPARA, PPARG, PPARGC1A, REST, RUNX1, RUNX2, SETD2, SMPX, SOX9, SP1, SRF, STAT1, STAT3, STAT5B, TBX3, TCF12, TEAD1, TEAD4, TFAM, TFE3, TFEB, YBX1, YY1, ZBTB14, ZBTB16
Column: Table1.XLSX-Sheet1-TF_abbreviation
Caption: Click here for additional data file

Paper: PMC9263185
